Paper: PMC7764692
Gene lists read by software from the paper's tables and supplementary files (Rummagene). Names were converted to human gene symbols, whatever the organism studied; row order is not kept.

Column: genes-11-01472.nxml--Genetic_Results
Genes (6): ABCC9, ALPK3, FLNC, MYBPC3, MYH7, PGM1
